Paper: PMC5395719
Source: Rummagene, which extracts columns of genes from supplementary tables. Genes are given as human symbols even where the study used another organism, and not in the table's order.

Column: 13073_2017_424_MOESM5_ESM.xlsx-Sheet1-Gene
Caption: targeted genes was associated with TMB (see “Methods”), controlling for cancer type. We found 2**5**  TMB association results by gene (xls). P value, factor loading coefficient, and the number of specimens with a known or likely functional mutation in the gene are provided. (XLSX 40 kb)
Genes (293): DOT1L, CCND2, PRKN, SRC, KEL, GNA11, EPHB1, CIC, RICTOR, PRKDC, FOXP1, AKT3, PDCD1LG2, RB1, GRM3, GRIN2A, MAP2K2, JUN, BCORL1, PIK3CG, NOTCH2, SDHB, FH, FGFR4, PRDM1, HSD3B1, NUP93, NFE2L2, MPL, PIK3CA, FGF10, FLT4, SMARCB1, CBL, PMS2, EPHA7, INPP4B, MAP2K4, NF1, ADGRA2, RANBP2, GATA3, BRCA2, SOX9, RPTOR, EPHA5, BCL2, IL7R, ALK, IGF1R, EP300, SMARCA4, PRKAR1A, MED12, MITF, SDHA, MYD88, IRS2, KDM6A, GATA4, TP53, ERBB4, RARA, VHL, ROS1, TSC2, ESR1, ATRX, TAF1, U2AF1, CD274, TSC1, ARID2, KDM5A, POLD1, FGF3, EGFR, PIK3C2B, FAS, AXIN1, FRS2, KDM5C, MRE11, SPOP, ZBTB2, MCL1, SOX10, STK11, TSHR, KIT, MAP3K1, BTK, FUBP1, GNAS, JAK1, ATR, HSP90AA1, BRIP1, CCND1, ERBB2, PDGFRB, MAP2K1, APC, RUNX1T1, SF3B1, ZNF217, CSF1R, FGF6, STAT4, ZNF703, PTEN, PIK3CB, PAX5, MYCL, TENT5C, FANCL, MDM4, RAD50, FLT1, CCND3, ABL2, HRAS, BCOR, CDK6, MEN1, TNFRSF14, IKZF1, ARAF, FBXW7, CDKN1B, NTRK2, FANCG, CTNNA1, MSH6, PRKCI, IRF4, RET, IDH2, SYK, BAP1, EPHA3, CDKN1A, IRF2, RAD51, NSD1, WT1, JAK3, QKI, FGF14, DNMT3A, RNF43, SLIT2, GSK3B, GABRA6, FANCA, GLI1, PIK3R1, TOP2A, LMO1, SMAD2, AXL, EZH2, RUNX1, FGFR2, LYN, AR, CBFB, TET2, FGF23, SMO, MTOR, MET, KAT6A, ERBB3, RAF1, FOXL2, LRP1B, PTPN11, PREX2, PAK3, JAK2, DDR2, GNA13, PDGFRA, MUTYH, ACVR1B, CD79B, BCL6, KEAP1, NPM1, LZTR1, BCL2L2, GATA1, SUFU, HNF1A, SDHC, GATA6, DICER1, MAGI2, CDK4, ERRFI1, FAT1, CDK8, BTG1, PALB2, PLCG2, RAC1, SMAD4, TOP1, CHEK2, BRAF, AKT1, MEF2B, CCN6, FANCD2, SPEN, CDKN2B, CREBBP, CARD11, SPTA1, FLCN, XPO1, PIK3R2, CEBPA, SOCS1, CTNNB1, CHEK1, GNAQ, AMER1, NOTCH1, PTCH1, FGFR1, TGFBR2, PPP2R1A, BRD4, ERG, DAXX, CDKN2A, CDK12, CHD2, AURKB, FGFR3, CHD4, SETD2, ATM, HGF, CUL3, SNCAIP, CDKN2C, NTRK1, RBM10, PBRM1, CD79A, NRAS, CYLD, STAT3, H3-3A, MSH2, POLE, CRKL, KMT2A, AKT2, AURKA, MLH1, ASXL1, KDR, ARFRP1, CRLF2, CTCF, TNFAIP3, MYC, KRAS, GATA2, NFKBIA, ARID1A, NF2, IDH1, FANCC, SDHD, IKBKE, BRCA1, FLT3, NTRK3, MYCN, BLM, KLHL6, CCNE1, BARD1, PDK1, STAG2, CDC73, INHBA, CDH1

Column: 13073_2017_424_MOESM10_ESM.xlsx-Sheet1-Gene_tested
Caption: These PMS2 promoter mutations occurred frequently in melanoma, in **10**  Co-occurrence of PMS2 promoter mutations with alterations in genes (xls). Results of logistic regression test for co-occurrence of alterations with PMS2 promoter mutations in skin melanoma. The mutation count (number of specimens with known or likely functional mutation in the gene), gene mutation frequency in PMS2+ (frequency of known or likely functional mutations in the gene in specimens with PMS2 promoter mutation), gene mutation frequency in PMS2− (frequency of known or likely functional mutations in the gene in specimens without PMS2 promoter mutation), odds ratio, and p value are provided. (XLSX 48 kb)
Genes (271): CDH2, SF3B1, MEN1, GALNT12, POLD1, FGF6, CHUK, NOTCH2, MSH6, PRKDC, FANCL, NCOR1, KEAP1, FAS, MLH1, SETD2, WT1, BCORL1, MAP3K1, NOTCH4, SPTA1, ESR1, BRCA2, DAXX, GATA3, RET, PIK3CA, CDKN1B, ATM, FAT3, FLT4, TIPARP, INPP4B, CHEK2, DDR2, STK11, MUTYH, ADGRA2, RPTOR, PALB2, TGFBR2, PRDM1, PTPRD, AXL, KAT6A, CDH1, KMT2C, SDHA, CASP8, FGF23, SMO, CBL, SNCAIP, IGF2R, FBXW7, BACH1, GLI1, TAF1, MYD88, FLT1, TSC2, ATR, CDK12, RUNX1T1, LYN, NBN, FGFR3, FLCN, KEL, CDK4, FUBP1, GNA13, TEK, RAF1, ARAF, ARID2, PTCH2, FGFR2, IDH2, RANBP2, GNAS, EMSY, INSR, SMARCA4, CHD4, MTOR, RICTOR, MYCN, CRLF2, ASXL1, TP63, VHL, TP53BP1, SMARCB1, ACVR1B, CCND1, PPARG, EPHB6, PRKCI, KMT2A, EPHA5, NF2, SDHB, PAX5, RB1, PBRM1, GNA11, ATRX, PTCH1, STAT4, AXIN1, BRD4, TNKS, SOX10, EPHB4, PMS2, FANCC, FGF12, ERCC4, EGFR, CTNNB1, IL7R, BTK, EZH2, GNAQ, MAP2K4, EPHA6, MSH2, ERBB2, INHBA, GATA4, AR, CUL3, RBM10, NTRK1, MAP3K13, REL, CHD2, PDCD1LG2, FLT3, BRAF, TET2, MERTK, MAP2K1, SYK, EPHB1, POLE, LZTR1, CYLD, LRP6, BRCA1, HSD3B1, FAT1, PHLPP2, ERG, CREBBP, BRIP1, ROS1, CEBPA, SRC, KDM6A, FANCD2, AKT2, GATA1, CDC73, FGF3, SPEN, PRKAR1A, JAK3, PPP2R1A, HGF, CTCF, U2AF1, KLHL6, FGFR4, PDGFRA, CIC, STAG2, PIK3R2, SLIT2, ZNRF3, RAD51C, TOP1, PIK3C2G, RUNX1, TSC1, PAK5, RNF43, HNF1A, EPHA7, QKI, TNFAIP3, GRIN2A, NOTCH3, BAP1, PIK3R1, IKZF1, KDR, AKT3, MAP2K2, CTNNA1, CDKN2A, CCN6, FH, NF1, DNMT3A, RAD51, PIK3CG, MEF2B, TBX3, IDH1, MET, SMAD4, VEGFA, KDM5A, PREX2, PTPN11, DICER1, SDHD, HRAS, ALK, AMER1, FANCA, TRRAP, KDM5C, IRF2, ARID1A, SH2B3, BCL6, RAD50, BCOR, PIK3CB, FGFR1, MAGI2, RAC1, ARID1B, BARD1, JAK2, SUFU, APC, BLM, CARD11, GRM3, ERBB4, NRAS, GATA2, CSF1R, PIK3C3, KRAS, FANCM, LRP1B, NOTCH1, TSHR, EPHA3, SMARCD1, KIT, NTRK3, PTEN, PRKN, XRCC3, EP300, PLCG2, SOX9, CDH20, TP53, FOXP1, PRSS1, GABRA6, IGF1, TNFRSF14, ERBB3

Column: 13073_2017_424_MOESM7_ESM.xlsx-Sheet1-Gene
Caption: association between TMB and all genomic alterations in our dataset (see “Methods”). We identified 11**7**  TMB association results by mutation (xls). The effect of the mutation on the transcript, p value, factor loading coefficient, and number of times the mutation was found are provided for each mutation tested for association with TMB for which the corrected p value was <0.05. (XLSX 81 kb)
Genes (175): PDGFRA, DNMT3A, ERBB2, RB1, EPHA7, FBXW7, EPHA5, KDM6A, PIK3R1, FGF23, MYC, AMER1, INHBA, ARID1A, INSR, ERBB3, PPP2R1A, CDH20, MAP2K4, PTCH1, CDKN1B, MAP2K1, PIK3CA, RAC1, MAGI2, FANCD2, CHEK2, BCORL1, KRAS, SNCAIP, IRF2, RUNX1T1, GATA3, TSC2, PTPN11, SMARCB1, TYRO3, FANCM, PIK3CG, NUP93, PTEN, ROS1, ESR1, EPHA3, GNAQ, CDKN2A, APC, KAT6A, ERBB4, NOTCH1, GRIN2A, TET2, ARAF, NF1, AR, BCOR, LZTR1, BRIP1, CASP8, SMO, KMT2C, POLD1, CTCF, KEAP1, IKZF1, NTRK3, TRRAP, ZNRF3, EP300, FUBP1, SMARCA4, GNA11, CDH5, TSC1, KDM5A, NCOR1, EPHB1, NOTCH2, ASXL1, ACVR1B, FGFR3, H3-3A, EGFR, MTOR, NTRK1, PIK3C2G, NF2, POLE, CREBBP, FAT3, TAF1, CD79A, GRM3, ATM, KEL, TP53, ARID2, SMAD4, IDH2, PARP4, LRP1B, FLT3, DIS3, PBRM1, BRAF, STAT3, CCND1, HNF1A, RAF1, STK11, CIC, FLT4, SDHA, ARID1B, MSH6, CDH2, ERG, HGF, PTPRD, HRAS, MDM4, CTNNB1, RNF43, DICER1, EPHA6, SYK, SLIT2, CBL, KDR, GNAS, PAK5, SF3B1, PREX2, FLT1, SOX9, TGFBR2, AXIN1, MET, HSP90AA1, FGF6, PLCG2, FGF4, SPTA1, LYN, PIK3CB, RET, GABRA6, CHD4, XRCC3, ALK, NRAS, PRKCI, RANBP2, CARD11, IDH1, NFE2L2, SH2B3, FGF12, RAD51, FGFR2, ZNF703, PRSS1, EPHB6, DDR2, DOT1L, BRCA2, SPEN, KLHL6, AXL, ADGRA2, KIT, CDH1, XPO1, FAT1, PIK3R2
